Paper: PMC11445275
Gene lists read by software from the paper's tables and supplementary files (Rummagene). Names were converted to human gene symbols, whatever the organism studied; row order is not kept.

Column: 41389_2024_532_MOESM2_ESM.xlsx-b1_6NGP-Gene
Genes (163): ACP2, ADAM10, ADAM17, ADGRA3, ADGRF1, ADGRG1, ADGRG6, AHNAK, ALCAM, AMIGO2, APMAP, ASAH1, ATP1B1, ATP1B3, ATRN, B4GAT1, BPNT2, BSG, CACHD1, CALU, CD109, CD274, CD44, CD47, CD58, CD63, CD68, CD70, CDC50A, CDCP1, CDH13, CEMIP2, CERS2, CHST14, CLPTM1L, COLGALT1, CPD, CPVL, CRTAP, CSPG4, CTSA, CTSL, DAG1, DCBLD2, DSG2, DSG3, EBI3, ECE1, EGFR, ERAP1, EXT2, F3, FAM234B, FAT2, FKBP10, FKBP9, FN1, GBA1, GDE1, GGCX, GGH, GINM1, GLG1, GLT8D1, GNPTAB, GOLM1, GPNMB, GUSB, HEXB, HNRNPD, HS2ST1, HSP90B1, HYAL2, HYOU1, ICAM1, IFI30, IGF1R, IGF2R, IGSF8, IKBIP, ITFG1, ITGA2, ITGA3, ITGA4, ITGA6, ITGB1, ITGB4, ITPR2, ITPRID1, KTN1, LAMA5, LAMC1, LAMC2, LAMP1, LAMP2, LDLR, LEMD2, LEMD3, LIPA, LMAN2, LNPEP, MET, MINPP1, MPZL1, MST1R, NEO1, NPC1, NPTN, NT5E, NUP210, OLR1, OSMR, OSTM1, P4HA2, PLAT, PLAUR, PLOD2, PLS1, PLXNB2, POFUT1, POGLUT3, PPT1, PRCP, PTK7, PTPRF, PVR, RPLP2, SCARB2, SEL1L, SELENON, SEMA3C, SEMA4B, SEMA7A, SERINC3, SERPINC1, SERPINH1, SGSH, SLC2A1, SLC3A2, SLC44A1, SLC7A1, SORL1, SSR1, SSR2, STT3A, STT3B, TACSTD2, TENM2, TFRC, TGFB1, THBS1, TINAGL1, TM9SF3, TMEM131, TMEM131L, TMX4, TPBG, TSPAN3, TTC17, TXNDC16, UBN2, UGGT1, WFS1
